Gene lists read by software from the paper's tables and supplementary files (Rummagene). Names were converted to human gene symbols, whatever the organism studied; row order is not kept.

Genes (179): ABHD12, ACBD7, ACP6, ACTA2, ACTR1B, AHCY, ALDOA, ALKBH8, AMBP, ANKRD45, ANKS1A, ANXA6, AP3S1, APOB, ARF1, ARF4, ARL6IP5, ATP5F1A, ATP5F1B, ATP5F1D, ATP5ME, ATP5MF, ATP5MG, ATP5PO, ATP6V1A, ATP6V1G1, BCAP31, C1QBP, C6orf58, CALM2, CALR, CDH1, CFL1, CLTCL1, CNPY2, COMTD1, COX5A, CTH, CTSA, CTSD, CYB5R3, DBI, DLC1, DUT, DYNC1H1, EEF1A1, EEF1B2, EEF1G, EIF4E, ENO2, ERP44, FABP1, FABP4, FBP1, FETUB, FGG, FKBP2, FLNA, FLNB, FRRS1, FSCN1, FTL, GAPDH, GDI2, GPI, GPLD1, H4C3, HECTD4, HIBCH, HINT1, HSD17B10, HSPA5, HSPA8, HSPA9, HSPD1, HUWE1, IGF2BP3, IGF2R, ITIH4, KNG1, KRT18, KRT7, KRT8, LSM2, LTO1, MDH1, MDH2, MICOS13, MPI, MTPN, MYH10, MYH11, MYH14, MYH9, MYL6, NASP, NDUFAB1, NIN, NIPSNAP1, NPM2, NQO1, NSFL1C, P4HB, PACSIN1, PAICS, PDIA3, PDIA6, PGM3, PLEKHH1, PPA1, PPIB, PRDX1, PRDX2, PRDX4, PRDX5, PRDX6, PSMB6, PSME1, RAB11A, RAB14, RAB1A, RAB2A, RAB30, RAB32, RAB5B, RAB7A, RAN, RBP7, RPL11, RPL12, RPL22, RPL23, RPLP2, RPS14, RPS15A, RPS16, RPS20, SAR1A, SCPEP1, SLC25A12, SLC25A3, SLC25A5, SNRPE, SNRPF, SNX12, SNX5, SOD1, SSBP1, STEAP3, STMN1, TAGLN3, TASL, TFRC, TLN1, TMEM33, TPI1, TRAF3, TSN, TUBAL3, TUBB, TUFM, UBB, UBE2L3, UBE2N, UBE2V2, UCHL1, UCHL3, VAMP2, VAMP3, VAMP8, VAT1, VIM, VLDLR, VPS13C, VPS29, VTN, YWHAB, YWHAQ, YWHAZ
Column: NIHMS314563-supplement-Table_S14.xls-AnoleEggProteomics_clean_annota-Unnamed_4

Paper: PMC3184186
